Gene lists read by software from the paper's tables and supplementary files (Rummagene). Names were converted to human gene symbols, whatever the organism studied; row order is not kept.

Genes (12): AKT3, CCL2, E2F4, FGF2, GAPDH, HLF, KIF14, KLF6, KLF8, MRC1, SOX6, TCF4
Column: JCMM-27-4133.nxml--Gene
Caption: SOX6E2F4TCF4KLF6E1F1KLF8AKT3FGF2HLFKIF14IL‐1βTNF‐αCD16MCP1TGF‐βArg‐1IL‐10CD206GAPDH

Paper: PMC10746935
